Gene lists read by software from the paper's tables and supplementary files (Rummagene). Names were converted to human gene symbols, whatever the organism studied; row order is not kept.

Genes (743): ABHD17A ABHD17B ABHD17C ABHD6 ABI1 ABI3 ABLIM3 ABR ACHE ACTB ACTBL2 ACTC1 ACTG1 ACTN1 ACTN2 ADAM10 ADAM23 ADCY1 ADCY8 ADD1 ADD2 ADD3 ADGRA1 ADGRB1 ADGRB3 ADGRL3 ADORA1 ADORA2A ADORA2B ADORA3 ADRA2A ADRB1 AKAP12 AKAP5 AKAP7 AKAP9 AKT1 ALS2 ANK3 ANKS1B AP2B1 AP2M1 AP3D1 APBA1 APBA2 APOE APP APPL1 ARC ARF1 ARF4 ARF6 ARFGEF2 ARHGAP22 ARHGAP32 ARHGAP39 ARHGAP44 ARHGDIA ARHGEF15 ARHGEF9 ARPC2 ARPC5L ARRB2 ASAP1 ASCC1 ATAD1 ATP1A1 ATP1A3 ATP1B2 ATP2A2 ATP2B1 ATP2B2 ATP2B3 ATP2B4 ATP7A AURKA BAALC BACE1 BAIAP2 BAIAP3 BCAN BCR BIN1 BMPR2 BNIP3 BSN BTBD9 C1QL1 C1QL2 C1QL3 CABP1 CACNA1C CACNB2 CACNB4 CACNG2 CACNG3 CACNG4 CACNG5 CACNG7 CACNG8 CADM1 CADPS CADPS2 CALB1 CALB2 CALCA CALY CAMK2A CAMK2N1 CAMKV CAP2 CAPZB CASK CAV3 CBLN1 CBLN2 CBLN4 CD2AP CDC42 CDH1 CDH10 CDH11 CDH13 CDH15 CDH2 CDH23 CDH6 CDH8 CDK5 CDK5R1 CDKL5 CEP112 CHD4 CHMP2B CHRM1 CHRM2 CHRNA1 CHRNA10 CHRNA3 CHRNA5 CHRNA6 CHRNB1 CHRNB2 CHRNB3 CHRNB4 CHRND CHRNE CIB2 CLCN3 CLSTN1 CLSTN2 CLSTN3 CNIH2 CNKSR2 CNR1 CNTN5 CNTN6 CNTNAP1 COL4A5 COLQ CORO1A CPEB1 CPEB3 CPEB4 CPLX1 CPLX2 CPLX3 CPSF2 CPT1C CRIPT CRK CRKL CSPG5 CTBP1 CTBP2 CTNNB1 CTNND1 CTNND2 CTTNBP2 CUL3 CYFIP1 DAG1 DAGLA DAPK1 DBN1 DBNL DCC DCLK1 DES DGCR8 DGKE DGKI DGKQ DIAPH3 DISC1 DLG1 DLG2 DLG3 DLG4 DLG5 DLGAP1 DLGAP2 DLGAP3 DLGAP4 DMTN DNAJA3 DNAJB1 DNAJC5 DNAJC6 DNM1 DNM2 DNM3 DOC2A DOCK10 DRD1 DRD2 DRD4 DROSHA DRP2 DTNB DTNBP1 DVL1 DYNLL2 EEA1 EEF2K EFNA2 EFNA5 EFNB2 EFNB3 EGFLAM EGLN1 EIF3A EIF3E EIF4A3 EIF4E ELAVL1 ELAVL4 ELFN1 EPHA4 EPHA7 EPHB1 EPHB2 EPS15 EPS8 ERBB2 ERBB4 ERBIN ERC2 F2R FABP5 FAM81A FARP1 FBXL20 FBXO2 FBXO45 FCHSD1 FCHSD2 FGFR2 FILIP1 FLNA FLOT1 FLOT2 FLRT3 FMR1 FXR1 FXR2 FXYD6 FYN FZD4 FZD9 GABBR1 GABRA1 GABRA2 GABRA4 GABRA5 GABRA6 GABRB1 GABRB2 GABRD GABRG2 GABRG3 GABRR1 GABRR2 GAD1 GAD2 GAP43 GHRL GHSR GIPC1 GIT1 GLRA1 GLRA2 GLRB GNG3 GOPC GPC4 GPC6 GPER1 GPHN GPM6A GRIA1 GRIA2 GRIA3 GRIA4 GRID1 GRID2 GRID2IP GRIK1 GRIK2 GRIK3 GRIK4 GRIK5 GRIN1 GRIN2A GRIN2B GRIN2C GRIN2D GRIN3A GRIN3B GRIP1 GRIP2 GRIPAP1 GRM1 GRM2 GRM3 GRM5 GRM7 GSG1L GSK3B GUCY1A1 GUCY1B1 HCN1 HIP1 HIP1R HNRNPD HNRNPH2 HOMER1 HOMER2 HOMER3 HPCA HRAS HTR1B HTR2A ICAM5 IGSF11 IGSF21 IGSF9 IGSF9B IL1RAP IL1RAPL1 IL1RAPL2 INA INPP4A INSYN1 INSYN2A INSYN2B IQSEC1 IQSEC2 IQSEC3 ITGA3 ITGA5 ITGA8 ITGB1 ITGB3 ITPKA ITPR1 JAK2 KALRN KCNA1 KCNA2 KCNA3 KCNB1 KCNC2 KCND2 KCND3 KCNH1 KCNJ11 KCNJ2 KCNJ3 KCNJ8 KCNJ9 KLHL17 KPNA1 LAMA2 LAMA5 LAMB2 LARGE1 LGI1 LHFPL4 LIN7A LIN7B LIN7C LPAR1 LPAR2 LRFN1 LRFN2 LRFN3 LRFN4 LRFN5 LRP4 LRRC4 LRRC4B LRRC4C LRRC7 LRRK2 LRRTM1 LRRTM2 LRRTM3 LYN LZTS1 LZTS3 MAGI2 MAL2 MAP1B MAP1LC3A MAPK14 MAPK3 MAPK8IP2 MAPK9 MDGA1 MECP2 MINK1 MPDZ MPP2 MTMR2 MUSK MYH9 NAPA NAPB NCK2 NCS1 NECTIN1 NECTIN3 NEFH NEFL NETO1 NETO2 NEURL1 NF1 NGDN NGFR NLGN1 NLGN2 NLGN3 NLGN4X NLGN4Y NOS1 NOS1AP NPHP4 NPTN NPTX1 NPTX2 NPTXR NPY NPY5R NRCAM NRG3 NRP1 NRP2 NRXN2 NSF NSG1 NSMF NTNG1 NTNG2 NTRK2 NTSR1 NUMB OGT OPHN1 OPRD1 P2RX1 P2RX3 P2RX6 P2RX7 P2RY1 P2RY4 PACSIN1 PACSIN2 PAFAH1B1 PAK2 PAK3 PAK6 PALLD PALM PARN PCBP1 PCBP2 PCDH17 PCDH8 PCLO PDE4B PDLIM5 PDPK1 PDYN PDZRN3 PENK PFN1 PFN2 PHB2 PICK1 PIN1 PJA2 PKP4 PLAT PLCB1 PLCG1 PLD1 PLEKHA5 PLG PLPPR4 PLXNA4 PLXNC1 PLXND1 PORCN POSTN PPFIA1 PPFIA2 PPFIA3 PPM1H PPP1CA PPP1CC PPP1R9A PPP1R9B PPP2R1A PPP2R2A PPP3CA PPP3CB PPP3CC PPP3R1 PRKACA PRKAR1A PRKAR1B PRKAR2B PRKCG PRKCI PRKCZ PRKN PRNP PRR12 PRR7 PRRT1 PRRT2 PSD PSD2 PSD3 PSEN1 PSEN2 PTEN PTK2B PTN PTPRA PTPRD PTPRO PTPRS PTPRT PURA RAB11A RAB17 RAB3B RAB8A RAC1 RAC3 RALA RAP1A RAP1B RAP2A RAPGEF4 RAPSN RELA RGS14 RGS7BP RGS9 RHEB RHOA RHOB RNF10 RNF112 RNF19A ROCK1 ROGDI ROR2 RPL12 RPL14 RPL22 RPL30 RPL38 RPL6 RPL7 RPL8 RPLP0 RPS13 RPS14 RPS18 RPS19 RPS25 RPS27 RPS3 RPS6KB1 RS1 RTN1 RTN3 RTN4 RTN4R RUSC1 SAMD14 SCN10A SCN2A SCN8A SCRIB SEMA3A SEMA3F SEMA4B SEMA4C SEMA4F SEPTIN11 SERPINE2 SH2D5 SH3GL1 SH3GL2 SH3GL3 SHANK1 SHANK2 SHANK3 SHISA6 SHISA7 SHISA8 SHISA9 SIGMAR1 SIPA1L1 SLC16A7 SLC17A6 SLC17A7 SLC17A8 SLC18A2 SLC1A1 SLC1A2 SLC1A6 SLC30A1 SLC30A3 SLC32A1 SLC39A3 SLC4A8 SLC5A7 SLC6A1 SLC6A11 SLC6A17 SLC6A3 SLC6A4 SLC6A5 SLC6A6 SLC6A9 SLC8A1 SLC8A2 SLC8A3 SLITRK1 SLITRK2 SLITRK3 SLITRK4 SNAP25 SNTA1 SNX27 SNX6 SORCS2 SORCS3 SORT1 SPARCL1 SPOCK1 SPTB SPTBN1 SPTBN2 SRC SRCIN1 SRGAP2 SRPX2 SST STAU1 STK38 STK38L STRN STX1B STX3 STX4 STXBP1 STXBP4 STXBP5 SV2A SV2C SYN1 SYN2 SYN3 SYNC SYNDIG1 SYNGAP1 SYNGR1 SYNGR2 SYNGR3 SYNGR4 SYNPO SYP SYT1 SYT10 SYT11 SYT12 SYT4 SYT7 SYT9 TAMALIN TANC1 TBC1D24 TIAM1 TMEM108 TNIK TNR TRIO TRIP4 TSC1 TSC2 TSPOAP1 TUBA1A TUBB2B UBE3A UNC13A UNC13B UNC13C USP50 USP8 UTRN VCP VGF VPS18 VPS35 VTI1A WASF3 WASL WNT3A WNT5A WNT7A YWHAH YWHAZ ZDHHC15 ZDHHC2 ZDHHC5
Column: mmc2.xlsx-Table_S1-Unnamed_1

Genes (110): AKT1 AKT1S1 AKT2 AKT3 AREG BAD BDNF BTC CASP9 CD19 CD28 CD80 CD86 CDKN1A CDKN1B CHUK CREB1 EGF EGFR EPGN ERBB2 ERBB3 ERBB4 EREG ESR1 ESR2 FGF1 FGF10 FGF16 FGF17 FGF18 FGF19 FGF2 FGF20 FGF22 FGF23 FGF3 FGF4 FGF5 FGF6 FGF7 FGF8 FGF9 FGFR1 FGFR2 FGFR3 FGFR4 FLT3 FLT3LG FOXO1 FOXO3 FOXO4 FOXO6 FRS2 FYN GAB1 GAB2 GRB2 GSK3A GSK3B HBEGF HGF ICOS IRS1 IRS2 KIT KITLG KL KLB LCK MAPKAP1 MDM2 MET MLST8 MTOR NR4A1 NRG1 NRG2 NRG3 NRG4 NTF3 NTF4 NTRK2 NTRK3 PDGFA PDGFB PDGFRA PDGFRB PDPK1 PIK3AP1 PIK3CA PIK3CB PIK3CD PIK3R1 PIK3R2 PIK3R3 PRR5 PTEN PTPN11 RAC1 RAC2 RHOG RICTOR RPS6KB2 SRC STRN TGFA TRAT1 TSC2 VAV1
Column: mmc3.xlsx-Table_S2-Table_S2_The_genes_involved_in_cancer_or_immune-related_pathways

Genes (19): AHCYL1 CALM1 HRAS ITPR1 ITPR2 ITPR3 KDR KRAS NRAS PDPK1 PLCG1 PRKCA PRKCB PRKCD PRKCZ RASA1 SPHK1 SRC VEGFA
Column: mmc3.xlsx-Table_S2-Unnamed_1

Genes (200): ABI3BP ACTA2 ADAM12 ANPEP APLP1 AREG BASP1 BDNF BGN BMP1 CADM1 CALD1 CALU CAP2 CAPG CCN1 CCN2 CD44 CD59 CDH11 CDH2 CDH6 COL11A1 COL12A1 COL16A1 COL1A1 COL1A2 COL3A1 COL4A1 COL4A2 COL5A1 COL5A2 COL5A3 COL6A2 COL6A3 COL7A1 COL8A2 COLGALT1 COMP COPA CRLF1 CTHRC1 CXCL1 CXCL12 CXCL6 CXCL8 DAB2 DCN DKK1 DPYSL3 DST ECM1 ECM2 EDIL3 EFEMP2 ELN EMP3 ENO2 FAP FAS FBLN1 FBLN2 FBLN5 FBN1 FBN2 FERMT2 FGF2 FLNA FMOD FN1 FOXC2 FSTL1 FSTL3 FUCA1 FZD8 GADD45A GADD45B GAS1 GEM GJA1 GLIPR1 GPC1 GPX7 GREM1 HTRA1 ID2 IGFBP2 IGFBP3 IGFBP4 IL15 IL32 IL6 INHBA ITGA2 ITGA5 ITGAV ITGB1 ITGB3 ITGB5 JUN LAMA1 LAMA2 LAMA3 LAMC1 LAMC2 LGALS1 LOX LOXL1 LOXL2 LRP1 LRRC15 LUM MAGEE1 MATN2 MATN3 MCM7 MEST MFAP5 MGP MMP1 MMP14 MMP2 MMP3 MSX1 MXRA5 MYL9 MYLK NID2 NNMT NOTCH2 NT5E NTM OXTR P3H1 PCOLCE PCOLCE2 PDGFRB PDLIM4 PFN2 PLAUR PLOD1 PLOD2 PLOD3 PMEPA1 PMP22 POSTN PPIB PRRX1 PRSS2 PTHLH PTX3 PVR QSOX1 RGS4 RHOB SAT1 SCG2 SDC1 SDC4 SERPINE1 SERPINE2 SERPINH1 SFRP1 SFRP4 SGCB SGCD SGCG SLC6A8 SLIT2 SLIT3 SNAI2 SNTB1 SPARC SPOCK1 SPP1 TAGLN TFPI2 TGFB1 TGFBI TGFBR3 TGM2 THBS1 THBS2 THY1 TIMP1 TIMP3 TNC TNFAIP3 TNFRSF11B TNFRSF12A TPM1 TPM2 TPM4 VCAM1 VCAN VEGFA VEGFC VIM WIPF1 WNT5A
Column: mmc3.xlsx-Table_S2-Unnamed_2

Genes (200): ABCA1 ABI1 ACVR1B ACVR2A ADGRE1 ADM ADORA2B ADRM1 AHR APLNR AQP9 ATP2A2 ATP2B1 ATP2C1 AXL BDKRB1 BEST1 BST2 BTG2 C3AR1 C5AR1 CALCRL CCL17 CCL2 CCL20 CCL22 CCL24 CCL5 CCL7 CCR7 CCRL2 CD14 CD40 CD48 CD55 CD69 CD70 CD82 CDKN1A CHST2 CLEC5A CMKLR1 CSF1 CSF3 CSF3R CX3CL1 CXCL10 CXCL11 CXCL6 CXCL8 CXCL9 CXCR6 CYBB DCBLD2 EBI3 EDN1 EIF2AK2 EMP3 EREG F3 FFAR2 FPR1 FZD5 GABBR1 GCH1 GNA15 GNAI3 GP1BA GPC3 GPR132 GPR183 HAS2 HBEGF HIF1A HPN HRH1 ICAM1 ICAM4 ICOSLG IFITM1 IFNAR1 IFNGR2 IL10 IL10RA IL12B IL15 IL15RA IL18 IL18R1 IL18RAP IL1A IL1B IL1R1 IL2RB IL4R IL6 IL7R INHBA IRAK2 IRF1 IRF7 ITGA5 ITGB3 ITGB8 KCNA3 KCNJ2 KCNMB2 KIF1B KLF6 LAMP3 LCK LCP2 LDLR LIF LPAR1 LTA LY6E LYN MARCO MEFV MEP1A MET MMP14 MSR1 MXD1 MYC NAMPT NDP NFKB1 NFKBIA NLRP3 NMI NMUR1 NOD2 NPFFR2 OLR1 OPRK1 OSM OSMR P2RX4 P2RX7 P2RY2 PCDH7 PDE4B PDPN PIK3R5 PLAUR PROK2 PSEN1 PTAFR PTGER2 PTGER4 PTGIR PTPRE PVR RAF1 RASGRP1 RELA RGS1 RGS16 RHOG RIPK2 RNF144B ROS1 RTP4 SCARF1 SCN1B SELE SELENOS SELL SEMA4D SERPINE1 SGMS2 SLAMF1 SLC11A2 SLC1A2 SLC28A2 SLC31A1 SLC31A2 SLC4A4 SLC7A1 SLC7A2 SPHK1 SRI STAB1 TACR1 TACR3 TAPBP TIMP1 TLR1 TLR2 TLR3 TNFAIP6 TNFRSF1B TNFRSF9 TNFSF10 TNFSF15 TNFSF9 TPBG VIP
Column: mmc3.xlsx-Table_S2-Unnamed_3

Genes (179): ACIN1 ADD1 AKT1 AKT2 AKT3 APAF1 APC APIP APPL1 ARHGAP10 AVEN BAD BAK1 BAX BBC3 BCAP31 BCL2 BCL2L1 BCL2L11 BID BIRC2 BMF BMX C1QBP CARD8 CASP3 CASP6 CASP7 CASP8 CASP9 CD14 CDH1 CDKN2A CFLAR CLSPN CTNNB1 CYCS DAPK1 DAPK2 DAPK3 DBNL DCC DFFA DFFB DIABLO DNM1L DSG1 DSG2 DSG3 DSP DYNLL1 DYNLL2 E2F1 FADD FAS FASLG FNTA GAS2 GSDMD GSDME GSN GZMB H1-0 H1-1 H1-2 H1-3 H1-4 H1-5 HMGB1 HMGB2 KPNA1 KPNB1 LMNA LMNB1 LY96 MAGED1 MAPK1 MAPK3 MAPK8 MAPT NMT1 OCLN OMA1 OPA1 PAK2 PKP1 PLEC PMAIP1 PPP1R13B PPP3CC PPP3R1 PRKCD PRKCQ PSMA1 PSMA2 PSMA3 PSMA4 PSMA5 PSMA6 PSMA7 PSMA8 PSMB1 PSMB10 PSMB11 PSMB2 PSMB3 PSMB4 PSMB5 PSMB6 PSMB7 PSMB8 PSMB9 PSMC1 PSMC2 PSMC3 PSMC4 PSMC5 PSMC6 PSMD1 PSMD10 PSMD11 PSMD12 PSMD13 PSMD14 PSMD2 PSMD3 PSMD4 PSMD5 PSMD6 PSMD7 PSMD8 PSMD9 PSME1 PSME2 PSME3 PSME4 PSMF1 PTK2 RIPK1 ROCK1 RPS27A SATB1 SEM1 SEPTIN4 SFN SPTAN1 STAT3 STK24 STK26 TFDP1 TFDP2 TICAM1 TICAM2 TJP1 TJP2 TLR4 TNFRSF10A TNFRSF10B TNFSF10 TP53 TP53BP2 TP63 TP73 TRADD TRAF2 UACA UBA52 UBB UBC UNC5A UNC5B VIM XIAP YWHAB YWHAE YWHAG YWHAH YWHAQ YWHAZ
Column: mmc3.xlsx-Table_S2-Unnamed_4

Genes (549): A2M ABHD17A ABL1 ACOD1 ADA AIM2 AKT1 ALPK1 ANKRD17 AP3B1 APPL1 APPL2 ARRB2 ATAT1 AURKB BAG6 BANF1 BANK1 BAX BCAR1 BCL10 BCL2 BECN1 BIRC2 BIRC3 BLK BLNK BMX BPIFB1 BRAF BRCC3 BTK BTN1A1 BTN2A1 BTN2A2 BTN3A1 BTN3A2 BTN3A3 BTNL2 BTNL3 BTNL8 BTNL9 BTRC C1QA C1QB C1QBP C1QC C1R C1RL C1S C2 C3 C3AR1 C4A C4B C4BPA C4BPB C5 C5AR1 C5AR2 C6 C7 C8A C8B C8G C9 CACNB3 CACNB4 CACTIN CARD11 CARD8 CASP1 CASP6 CAV1 CBLB CCR7 CD14 CD160 CD19 CD22 CD226 CD247 CD274 CD276 CD28 CD2AP CD300A CD300LF CD36 CD38 CD3D CD3E CD3G CD46 CD47 CD55 CD59 CD5L CD79A CD79B CD81 CD8A CD8B CEACAM1 CFB CFD CFH CFHR1 CFHR2 CFHR3 CFHR4 CFHR5 CFI CFP CGAS CHUK CLEC4E CLEC6A CLEC7A CLPB CLU CMKLR1 CMTM3 COLEC10 COLEC11 COLEC12 CPTP CR1 CR1L CR2 CREBBP CRKL CSK CSNK1A1 CTLA4 CTSS CYBA CYLD DAB2IP DDX3X DDX60 DENND1B DGKZ DHX33 DHX58 DUSP22 DUSP3 ECSIT EIF2AK2 EIF2B1 EIF2B2 EIF2B3 EIF2B4 EIF2B5 ELF1 EP300 EPG5 ERBIN ERMAP ESR1 EZR F2RL1 FBXL2 FCER1G FCGR2B FCHO1 FCMR FCN1 FCN2 FCN3 FCRL3 FFAR2 FGR FLOT1 FLOT2 FOSL1 FOSL2 FOXP1 FOXP3 FPR1 FPR2 FPR3 FYB1 FYB2 FYN GATA3 GBP1 GBP2 GBP5 GCSAM GCSAML GDI1 GFI1 GPATCH3 GPLD1 GPR108 GPR32 GPR33 GPS2 GRAMD4 GRB2 HAVCR2 HCFC2 HCK HEXIM1 HHLA2 HLA-A HLA-DPB1 HLA-DQB1 HLA-DRB1 HLA-DRB3 HMGB1 HMSD HRAS HSP90AA1 HSPA1A HSPA1B HSPA8 HSPD1 ICOSLG IFI16 IFI35 IFIH1 IGL IKBKB IKBKG IL1B INAVA INPP5D IPO5 IRAK1 IRAK2 IRAK3 IRAK4 IRF1 IRF3 IRF4 IRF7 IRGM ITCH ITGAM ITK KCNJ8 KCNN4 KHDRBS1 KIR2DS2 KLHL6 KLRC1 KLRC2 KLRC3 KLRC4 KLRC4-KLRK1 KLRD1 KLRK1 KRT1 LACC1 LAPTM5 LAT LAT2 LAX1 LBP LCK LCP2 LGALS3 LGALS9 LGR4 LILRA2 LILRA4 LILRB4 LIME1 LIMK1 LIPA LPXN LRCH4 LRRC14 LRRC19 LSM14A LTF LY96 LYN LYPLAL1 MALT1 MAP2K6 MAP3K7 MAPK1 MAPK8 MAPKAPK2 MAPKAPK3 MARK4 MASP1 MASP2 MATR3 MAVS MBL2 MEF2C MEFV MFHAS1 MICB MNDA MOG MS4A1 MYD88 MYO1G NAGK NAGLU NAIP NCKAP1L NCOR2 NCR3 NCR3LG1 NECTIN2 NEK7 NFAM1 NFATC2 NFKB1 NFKBIA NFKBID NFKBIL1 NFKBIZ NINJ1 NLRC3 NLRC4 NLRP1 NLRP10 NLRP2B NLRP3 NLRP6 NLRX1 NMI NOD1 NOD2 NONO NOP53 NPLOC4 NR1D1 NR1H3 NR1H4 NR4A3 OAS1 OAS3 OASL OTUD4 OTULIN PAK1 PAK2 PAK3 PARP1 PAWR PCBP2 PDE4B PDE4D PDPK1 PELI1 PHB1 PHB2 PHPT1 PIK3AP1 PIK3CA PIK3CD PIK3R1 PJA2 PLA2G6 PLCG1 PLCG2 PLCL2 PLD2 PLEKHA1 PLPP4 PLSCR1 PPP2CA PPP6C PPT1 PQBP1 PRAM1 PRKCB PRKCD PRKCE PRKCH PRKD1 PRKD2 PRKDC PRNP PSEN1 PSPC1 PTK2 PTPN2 PTPN22 PTPN6 PTPRC PTPRJ PTPRS PUM1 PUM2 PVRIG PYCARD PYDC1 PYDC2 PYDC5 PYHIN1 RAB11FIP2 RAB29 RAB7B RABGEF1 RBCK1 RBM14 RC3H1 RC3H2 REG3G RELA RFTN1 RGCC RIGI RIOK3 RIPK2 RNF115 RNF125 RNF135 RNF144A RNF170 RNF31 RNF34 RPS3 RPS6KA3 RSAD2 RTN4 S100A14 S100A8 S100A9 SARM1 SCARA3 SCIMP SEC14L1 SERPING1 SFPQ SH2B2 SH2D1A SHB SIN3A SIRT2 SKAP1 SLA2 SLC15A2 SLC15A3 SLC15A4 SLC19A1 SLC39A10 SLC39A6 SLC46A2 SMPDL3B SOS1 SPG21 SPPL3 SQSTM1 SRC STAP1 STING1 STK11 STMP1 STOML2 SUSD4 SVEP1 SYK TAB1 TARBP2 TASL TAX1BP1 TBK1 TEC TESPA1 THEMIS THEMIS2 THY1 TICAM1 TICAM2 TIFA TIFAB TIRAP TKFC TLR1 TLR10 TLR2 TLR3 TLR4 TLR5 TLR6 TLR7 TLR8 TLR9 TMEM126A TMIGD2 TNF TNFAIP3 TNFRSF21 TNIP1 TNIP2 TNIP3 TOMM70 TRAF3 TRAF3IP3 TRAF6 TRAT1 TREM2 TREML4 TREX1 TRIL TRIM11 TRIM15 TRIM25 TRIM3 TRIM31 TRIM32 TRIM5 TSPAN6 TXK TYRO3 TYROBP UBASH3A UBE2N UBQLN1 UBR2 UFD1 UNC93B1 USP15 USP17L2 USP50 VAV1 VAV2 VAV3 VSIG4 VTCN1 WDFY1 WNK1 XIAP XRCC5 XRCC6 YES1 YWHAE ZAP70 ZBP1 ZC3H12A ZCCHC3 ZDHHC12 ZDHHC18 ZDHHC3 ZDHHC5 ZDHHC9 ZNFX1 ZNRF1 ZNRF4
Column: mmc3.xlsx-Table_S2-Unnamed_5

Genes (72): ADORA2A ARG1 BTLA BTN3A1 BTN3A2 CCL5 CD27 CD274 CD276 CD28 CD40 CD40LG CD70 CD80 CTLA4 CX3CL1 CXCL10 CXCL9 EDNRB ENTPD1 GZMA HAVCR2 HLA-A HLA-B HLA-C HLA-DPA1 HLA-DPB1 HLA-DQA1 HLA-DQA2 HLA-DQB1 HLA-DQB2 HLA-DRA HLA-DRB1 HLA-DRB5 HMGB1 ICAM1 ICOS ICOSLG IDO1 IFNA1 IFNA2 IFNG IL10 IL13 IL1A IL1B IL2 IL2RA IL4 ITGB2 KIR2DL1 KIR2DL3 LAG3 MICA MICB PDCD1 PDCD1LG2 PRF1 SELP SLAMF7 TGFB1 TIGIT TLR4 TNFRSF14 TNFRSF18 TNFRSF4 TNFRSF9 TNFSF4 TNFSF9 VEGFA VEGFB VTCN1
Column: mmc5.xlsx-Table_S4-Table_S4_The_list_of_immune_regulatory_factors

Paper: PMC12554035
